Paper: PMC11178536
Source: Rummagene, which extracts columns of genes from supplementary tables. Genes are given as human symbols even where the study used another organism, and not in the table's order.

Column: jci-134-173702-s125.pdf-2-SOX2
Genes (23): ACADM, ACOT1, ACSL1, AFP, ALB, APOA1, APOE, ASGR1, ASGR2, CPT1A, CPT2, F2, FMO1, FMO3, HADHA, HMGCS1, HNF4A, HP, NANOG, PCK2, SCD, SERPINA1, SREBF1

Column: jci-134-173702-s125.pdf-7-TAGLN3
Genes (49): AGRN, ARL6IP1, ASPH, ATAD3A, CPD, ENDOD1, ENO1, EPCAM, ERGIC1, FAT4, GGCX, GNPNAT1, HARS2, HM13, HSPG2, HTT, LMNA, LSR, MBOAT7, MRPL21, MRPL22, MYO6, NAPA, NLRP7, NOMO2, NXN, OCIAD1, OCLN, PMVK, POR, PPL, PRMT5, PTN, RAB25, RALB, SIL1, SLC1A1, SP1, SSR1, STX12, STX3, SYPL1, TBCE, TIMM9, TOMM70, TRIP6, TUBB6, VAPA, YIPF5

Column: jci-134-173702-s125.pdf-9-RMDN2
Genes (17): ACAD11, CEP83, CLN3, CNTNAP4, CSF1R, GPR101, GTF3C5, KRT15, KRT19, KRT7, P2RX4, PIEZO1, RLIM, SRGAP2C, TBK1, TUBB2B, TUBB3
